Paper: PMC8113995
Source: Rummagene, which extracts columns of genes from supplementary tables. Genes are given as human symbols even where the study used another organism, and not in the table's order.

Column: main.nxml--Protein_name
Caption: to form homodimers (Huang et al., 2015), was among the 50 most enriched proteins (**Table 1**)  Top50 proteins identified by SOX9-His pulldownMX2GDNPAR14ISG15CFA20DOC11SPTC3SAP18NRDCSI1L2RAB23NU214SOX9KRT85LAMB2DDX60OASLMAP1ANOTCH2FAT1CNTP1OAS2STINGTB10ALAMB1RAB2AMKRN2RASKKRT84GP124NEO1AGRINCAV1QSOX1FINCDDX6LEI2BEBACHPRDBPDNMT1ZFPL1SC11ASHRM3LAMC1ACBD5SYNJ2RAB5CCP135FGF2CCPG1
Genes (33): KRT84, MAP1A, RAB2A, LAMB2, ZFPL1, RAB23, SYNJ2, FN1, QSOX1, MKRN2, NOTCH2, ACOT7, LAMB1, SOX9, STING1, ISG15, FGF2, SAP18, NRDC, DNMT1, PIN4, ACBD5, RAB5C, AGRN, CAV1, MX2, OAS2, OASL, LAMC1, DDX60, FAT1, KRT85, CCPG1

Column: mmc2.xlsx-Tabelle1-Downregulated
Caption: proteins (0.82%) in the non-matching cell lines were downregulated after immortalization (Figure S1A and **Table S1**)  Table S1. Primary and immortalized CPCs did not exhibit major differences, related to results section. Deregulated proteins after immortalization
Genes (20): APPL1, CDK9, TBCA, PAK2, PTRH2, API5, PRPF19, LPCAT3, CTNND1, POFUT2, SCPEP1, PVR, CUL7, RBBP5, CDC42BPB, IGF2BP3, SH3PXD2B, RAB8A, DUSP3, EI24

Column: mmc2.xlsx-Tabelle1-Unnamed_3
Genes (43): RPL19, AGO2, RPS5, TNS2, GPHN, RPL7A, CTSC, AK5, EIF3L, EXOSC10, SH3GL1, SURF4, ENDOD1, SSRP1, MGAT1, OSTC, SSU72, LARP1, MBOAT7, ECPAS, ABHD12, MICAL1, RAB31, KPNA1, GLB1, RPL30, HEATR5A, PPP6R1, TEX264, DNAJC7, DBT, RANBP1, RBBP5, XPO5, SYNE3, TLN1, SLC35B2, POFUT4, SVIL, RACK1, NT5C2, MYL9, TKFC

Column: mmc2.xlsx-Tabelle1-Upregulated
Genes (33): DNM2, RPLP0, CAPG, APOBEC3G, HACL2, BLVRB, ILK, OXSR1, NAPA, SH3D19, SMCHD1, ICAM1, AP3B1, SNRNP200, GFPT1, RNPEP, SEC24D, DIS3, NAA15, POLR2B, KIF2A, EIF4G3, RABGAP1, PI4KA, PSMD9, NBAS, LONP1, GSTM2, ENDOG, PARVA, MFF, TMPO, ACTA1

Column: mmc2.xlsx-Tabelle1-Unnamed_9
Genes (16): VTA1, DDX23, EIF4G1, ELP2, NLRX1, POGLUT3, CACYBP, ARF4, TMEM214, DCTN5, AK2, NXN, SF3A1, LRRC47, SPCS2, ANP32B

Column: mmc4.xlsx-Tabelle1-Gene
Caption: effect on chondrogenesis that are deregulated after the loss of RAB5C (Figure 5A and **Table S3**)  Table S3. Genes that are assumed to be involved in chondrogenesis and are affected by the loss of RAB5C, related to figure 5
Genes (768): CCDC150, PALD1, RASSF1, HSBP1L1, SLC9A3, MAP6, APOC1, MYO15A, GPKOW, ZNF250, TRIM7, PICALM, SH3KBP1, MVB12A, TMEM219, FKBP9, SUPT5H, PHLDB3, RSRP1, ANGPTL5, RIMS4, TGM4, PDE8A, TSGA10, VPS25, AQP1, TMEM50B, ARL5B, OAS2, PAPLN, RAC3, ZMAT3, RAB7B, RGS5, ARHGAP42, IGDCC4, PLD4, FIG4, ITPRIP, ADAMTS10, RPRD1B, ARFGEF2, NCK1, RPH3AL, PSMG4, SNAPIN, CTSZ, VPS37A, ZFAND5, NAA38, EPAS1, WRN, SUGP1, RBM4B, MTHFD2L, PLEKHG2, DNMT3B, SHROOM3, PEX19, PRRG1, ADM, ALAS1, WDR91, C5orf22, MTPAP, SDC2, C8orf58, EDF1, KAZALD1, SLC30A7, CCDC126, GDF5, STAM, MAPKAPK3, VWDE, PDE4B, COL16A1, CMTM3, TMC2, PPOX, NOTCH3, KIAA0232, HIGD2A, POMT2, SIGMAR1, ZNF284, DNAJC25, POGLUT2, ALDH9A1, PLA2G12A, APOBEC3C, UBXN4, IL12B, TMEM98, FAHD2A, BRPF1, TRNAU1AP, ITGB1BP1, RAC1, CTTN, RCAN3, SUSD5, GBP3, BRD1, ZSWIM1, SNX21, CD2BP2, KDM4A, THAP3, NUP50, DCP1A, ZNF207, IL17RB, CFAP57, TEAD3, XG, LRPAP1, PTGDS, MRPL49, LVRN, NAGK, PAN2, DOCK3, HOPX, CYP1B1, SPRING1, QTMAN, ROR1, RBMS1, PDZD11, ABAT, NT5DC2, FSCN2, GOLGA8A, CSDC2, HOGA1, MYC, STING1, ARHGAP28, TMF1, ACSL4, TTC14, ZNF222, NMT1, RIMS3, COX6B1, ENTPD4, FRA10AC1, USP24, SLFN5, HMGXB3, OGT, ZNF773, LEPROT, ZBTB21, DDI2, SNTA1, AADAT, CEPT1, DOK4, IGF2R, MMP8, ZNF264, NSUN6, TNNT1, AFMID, ENSA, YIPF2, MDH1B, ASB8, PDE4D, CNTROB, FBXW9, RAB11FIP1, PDS5A, AKIRIN2, TYRO3, CCPG1, TTF2, CASKIN1, TGIF1, NBPF19, BTG3, DDX20, SEMA5A, ARHGAP32, RC3H1, RBBP7, ADPRH, FBL, PPP2R5C, NBPF26, SMPD1, CIBAR1, CDK17, NIT1, OSMR, NMRK1, NLRP1, ACD, RTL8B, ARL6, LAMTOR4, ST3GAL3, TFPI2, CD24, THAP2, SLC23A2, SGCB, CFAP300, PLCD4, FLII, PITPNM3, TRIM65, SLC25A19, FAF1, YAP1, CPLANE2, GLIPR1L2, DENND5B, SYT11, ALDH1A2, POLR3E, GRAMD1A, LRRN4CL, CARNS1, DNAAF11, SUN2, TMEM52, GAPVD1, ALOX15B, DIP2B, PRKCH, EIF3F, GLRX5, MXD4, PCDHA4, DCAF11, PGBD4, PAXIP1, FOXRED2, GLYCTK, FAM110B, FAAH, RPS6KA1, KLHL5, SERPINE2, COPS9, EPS8L1, KIRREL1, MAN1C1, USP10, CLCA2, ZC3H12B, C1orf35, PPP1R9A, B4GALNT4, EBP, ZNF883, LRRC1, PLPBP, MPG, PRRX1, MEX3A, SLC25A32, SMOX, ZNF582, RORA, ZFAND2B, CHD1L, RRP9, METTL27, IFI6, PEBP1, SEC24B, TRO, KCTD12, HIVEP1, MRPL33, PLEKHN1, U2AF1L4, RNF128, KAT14, TSKU, MRPL58, NOL7, F8, MTF2, ELP5, DNAJC6, UNC13D, RPL27, DNASE2, HCAR1, ZNF195, PDZD7, MRI1, CEACAM1, ATG4C, ZNF843, WIPI2, PHACTR2, PNPLA3, NCK2, RIGI, DEPDC5, ARHGAP6, NPAS2, DCTN1, EPHX4, ZSCAN29, TBC1D30, KLF3, MRPS18B, NUMBL, ABCA7, PCDHB7, UQCRC1, TMEM117, EXD3, PTH1R, IER3, MSX2, SLC6A6, AASDH, NTPCR, XKR8, CHPT1, CLMP, AKR1D1, FBLN5, MAMSTR, USP4, NDUFA13, ZNF154, HAUS3, AMMECR1L, ATP1B1, CCDC102B, AVIL, TTC39C, IFITM1, LY75, KCTD7, SMAD7, DPM2, SPRY3, SECISBP2L, GJA1, MZF1, GPS2, SLC30A1, INPP5A, POSTN, SUSD6, ARHGAP44, PHLDA1, TLK2, KCNN4, UNC119, GCDH, ZNF675, ZNF322, SPATS2L, C1QL1, TMED8, EYA4, SATB1, PTGFRN, ANKRD18B, FSD1, SYNJ2, ALDOC, TIPARP, PDHB, UCN2, YJEFN3, CLK2, LONRF2, EAF1, STK25, SH2D5, HMGB2, COPG2, UNK, PGPEP1, TLR3, IDH3B, RUMY2, GLYATL2, PCYT2, PRMT2, STC1, PRSS36, ZNF8, DTX3L, HERC6, CCDC136, RPL37A, CFAP54, SIRT5, FMO4, ZNF211, ZNF606, RALB, EEF1AKMT3, RC3H2, COIL, SPON2, AGBL5, ACAT2, PTPDC1, SEC31B, BECN1, DSTYK, NFKBIZ, NOPCHAP1, CCL2, DDX5, PYGO1, HECTD3, IRX2, FBXO42, IMPDH2, AHCYL1, PLCG1, SPIN3, CCR7, NLRC3, EXOC2, CCDC78, GABBR2, NINL, CBX4, CSAD, NISCH, TMEM106B, BLOC1S2, NAV2, KYAT1, ARL2, EPHB1, HPS3, LFNG, TOMM34, STK36, DZIP1, SCAMP5, CD38, DGUOK, CCKAR, KIAA0753, HSD17B1, GPRC5C, DHX8, CELF2, HK1, TSSK3, YTHDF2, COL7A1, ATRN, SGPL1, GPATCH2L, EIF2B2, PMEPA1, NRP1, LRRC58, ERBB4, ANKRD35, BRF2, TAS1R3, DPY19L2, ARIH1, TRIM33, LRMDA, NDUFS7, GMCL1, DCLK1, E4F1, RAB11FIP2, KCNK6, NT5C, LCP1, SYNE2, CFAP96, TXN2, ZNF460, MICOS13, DNTTIP1, FUBP3, PKIB, PIAS2, MATCAP2, HACD4, FAM133A, MATN2, DYNLL2, HDAC11, XKR9, PACSIN2, PTGS2, EPHX1, CTSD, RAB26, SGCG, EIF4E2, USP49, MED12, FAM174C, ACSF2, USP45, PLTP, CDC42SE1, UIMC1, UTP14C, NMI, RBBP4, ZNF71, PHYH, ZMAT5, STAB2, COL5A3, CLU, IFT57, ATP5MC2, ZNF514, SCARF1, TTC39A, CRYBG1, SELENOW, PIKFYVE, TMT1B, ESR2, GAB3, TTC21A, TIA1, GNE, ASIC4, ZNF850, DHX32, ARHGEF11, PATE4, RPF2, MTRR, LARP4, BMPR1B, ZNF770, TMEM232, MASP1, C7, GTPBP2, LIMS1, OSTM1, ARHGEF12, TRIM32, MON1B, PCNT, ZNF665, UNC5B, COA8, AKAP12, UACA, PNKD, TBCEL, WDR12, RRP36, SETD4, TOMM40L, RIMS1, NDRG3, TRIM27, ASIC1, SFPQ, EML6, VEGFA, CDK5RAP3, GUK1, TACC1, HEPHL1, STK24, ZSWIM8, NAPB, C8orf88, SCN7A, CAMTA1, PRPF31, IRGQ, TUBE1, SLC12A7, STEAP2, NAA16, PARP14, HDAC6, ALKBH4, GTF3C6, NECAP1, GBP1, EREG, B4GALT5, METTL8, RBM18, ST7L, TFAP2B, CYB5R2, TIGD7, CATSPER1, COMMD9, DKK3, TDRP, RHNO1, PINK1, SNRNP70, ABHD15, PRTG, NOTCH4, SAYSD1, GNS, TSPAN13, PLEK2, ACVR1, ADAMTS2, KANK3, SERPINE3, VAMP5, HIPK2, PRICKLE3, ABHD2, TBKBP1, PPP2R5D, FADS2, CETN3, HCFC1R1, CILP, MX1, TRNT1, RNF175, PLXDC1, APBB3, PRPF19, EIF3K, BEX4, RIPOR3, KDM5B, SUCLG1, NR4A2, PPCDC, C5orf24, SIAH1, SGCD, TMEM51, ZNF420, SLC25A37, CLTA, PCED1A, GPX1, TDG, YIPF6, TSPAN11, VEGFD, MKLN1, PIK3C2A, COMMD7, RAB11FIP4, MYZAP, SPHK1, LAMA4, POLL, MAP3K12, MCEE, CALM3, CISD3, CABCOCO1, MYL3, DRP2, APMAP, OLFML2B, ELOVL2, SLC35F6, LURAP1L, HLCS, LENG8, RPP21, IL4R, NDUFA6, RND3, ZNF280C, ADD1, FAF2, KAT2A, KCNIP3, NBDY, ZNF589, MAP3K8, SDHB, TSNAXIP1, ABHD12, BAG5, INTU, ZNF530, GSTZ1, HDX, ANTXR1, MMS19, GFRA2, GSR, FAM167A, LYSMD4, OPRL1, SPRTN, PIGA, ZDHHC3, BCL2L14, DNAH14, RAG1, HPSE, PPIH, SLC7A7, MMP13, PTPN13, SLC43A2, SWI5, ANKZF1, PHF7, CSNK1E, SPTBN4, NID1, COX4I1, ECM2, NID2, SPTBN5, MAPK13, SLC25A13, STAT4, SLC39A14, ZNF398, HDAC7, SHARPIN, MIPEP, IDUA, PROCR, GBP5, MINK1, PSMD4, ROS1, FAM53B, FUOM, VWCE, PLAUR, IQGAP1, TNFRSF25, HADH, RNF167, PLA2G6, TANC1, FRRS1, PDE7B, HIVEP2, LUC7L, NDUFB10, LAMC1, ABHD13, ADAM10, GABBR1, CNKSR3, YTHDF3, PPIE, ETV6, H2AC25
